Gene lists read by software from the paper's tables and supplementary files (Rummagene). Names were converted to human gene symbols, whatever the organism studied; row order is not kept.

Genes (54): CX3CR1 CCL23 CXCL6 CCL16 CXCL1 CCL27 CCL5 CCL8 CCL11 CCL15 CXCL2 CCL22 CXCL10 CXCL12 CXCR5 CXCL9 CCL17 CCL28 CXCL17 CCL18 XCL1 CCL1 CXCL5 CXCR1 CXCL13 CCL26 CCR4 CXCL16 CCR3 CCR1 CXCL14 CCL3 CXCL8 CXCR3 CCL7 XCL2 CCL2 CXCL11 CX3CL1 CCL14 CXCR6 CCL21 CCR5 CCL4 CCL25 CXCL3 CXCR2 CCL19 CCL20 CCR2 CCL13 CCR8 CCL24 CCR9
Column: AD-15-6-2369-s.pdf-0-GENE

Genes (55): PDCD1 CD276 HLA-DPB1 PDCD1LG2 TNFSF4 B2M HLA-B KDR CCR6 HLA-G ULBP1 TNFRSF8 BTLA HLA-DOB HLA-A IL10RB HLA-C HLA-DPA1 CD96 HLA-DQB1 IDO1 IL10 HLA-E VTCN1 TAP1 KIR2DL1 PVR HLA-DMA LGALS9 HLA-DMB ADORA2A CTLA4 XCR1 TAP2 TGFB1 CD244 CCR7 CXCR4 NECTIN2 HLA-DRA HAVCR2 HLA-DRB1 NT5E CSF1R TIGIT CD274 HLA-DOA TGFBR1 LAG3 KIR2DL3 CCR10 CD160 HLA-F CXCL12 TAPBP
Column: AD-15-6-2369-s.pdf-1-Unnamed_1

Genes (37): TNFRSF17 VSIR KLRK1 MICB CD27 CD40LG TNFSF18 CD86 ICOS CD40 LTA TNFRSF14 STING1 TNFRSF18 ICOSLG CD48 TNFSF15 CD28 CD70 HHLA2 IL6R TNFRSF25 KLRC1 BTNL2 IL2RA TNFSF14 TMIGD2 CXCR4 CD80 TNFSF13 RAET1E TNFSF13B IL6 ENTPD1 TNFRSF9 TNFSF9 TNFRSF4
Column: AD-15-6-2369-s.pdf-2-Unnamed_0

Genes (39): CD28 IL13 IDO1 IFNA1 TNFSF9 LAG3 SLAMF7 CD27 EDNRB ICOS IL1A CTLA4 VSIR KIR2DL1 TNFSF4 CD40LG KIR2DL3 BTLA IL12A HMGB1 IL10 TGFB1 TIGIT ICOSLG IFNA2 CD276 TNF CX3CL1 VEGFA IFNG HAVCR2 VEGFB ARG1 VTCN1 SELP CD274 IL4 PDCD1 IL2
Column: AD-15-6-2369-s.pdf-3-GENE

Genes (20): CD40 ITGB2 TNFRSF4 TLR4 BTN3A1 IL1B ENTPD1 GZMA CD80 CD70 TNFRSF14 TNFRSF18 ICAM1 CXCL9 CCL5 TNFRSF9 BTN3A2 CXCL10 PRF1 IL2RA
Column: AD-15-6-2369-s.pdf-4-Unnamed_1

Paper: PMC11567247
